Paper: PMC12126485
Source: Rummagene, which extracts columns of genes from supplementary tables. Genes are given as human symbols even where the study used another organism, and not in the table's order.

Column: 41598_2025_2951_MOESM4_ESM.pdf-0-Unnamed_0; 41598_2025_2951_MOESM4_ESM.pdf-1-Unnamed_0; 41598_2025_2951_MOESM4_ESM.pdf-2-Unnamed_0
Genes (12): PGK1, YWHAZ, RPS18, TUBA1A, RPL13A, GAPDH, ACTB, B2M, CYC1, TBP, EIF2B1, RPS23
